Source: Rummagene, which extracts columns of genes from supplementary tables. Genes are given as human symbols even where the study used another organism, and not in the table's order.

Genes (123): AEBP2, ATF1, BACH2, BCL6, BCL6B, CREB1, CREB3, DEAF1, E2F1, E2F2, E2F3, E2F4, E2F5, E2F6, E2F7, E2F8, EGR2, ELF1, ELF2, ELF4, ELK3, ELK4, ERG, ESR1, ETS1, ETV2, ETV3, ETV4, ETV5, ETV6, FLI1, FOXJ3, FOXO1, FOXO3, FOXP2, GABPA, GLI1, GLIS2, GLIS3, GMEB1, GMEB2, HIC1, HINFP, IKZF2, IKZF4, IRF2, IRF5, IRF8, KLF10, KLF11, KLF12, KLF2, KLF5, KLF7, KLF8, MAX, MEF2A, MEF2C, MTF1, MXD3, MYBL1, MYBL2, MZF1, NFATC1, NFATC2, NFATC3, NR2C2, NR2F2, NRF1, NRL, PATZ1, PITX1, PKNOX1, PLAGL2, PRDM1, RARG, REST, RORA, SATB1, SMAD1, SMAD3, SMAD5, SOX12, SOX5, SP2, SP3, SP4, SP5, STAT5A, TCF12, TCF21, TCF3, TCF7, TEAD1, TEAD2, TEAD3, TEAD4, TFAP2A, TGIF2, VEZF1, YY1, YY2, ZBED4, ZBTB14, ZEB1, ZFAT, ZFPM2, ZFX, ZIC2, ZIC5, ZNF143, ZNF148, ZNF213, ZNF219, ZNF281, ZNF35, ZNF410, ZNF414, ZNF511, ZNF516, ZNF580, ZNF683, ZNF740
Column: mmc9.xlsx-LIHC-TFtarget
Caption: TSPs for 25 TF regulatory networks and the median TSP (Figures 6A and 6B; **Table S8**)  Table S8. Active TF regulatory network from TCGA Pan-Cancer SYGNAL network, related to Figure 6

Genes (107): AEBP2, ARID5A, ATF1, BACH2, BCL6B, CDC5L, CREB1, DEAF1, E2F1, E2F2, E2F3, E2F5, E2F6, E2F7, E2F8, EGR2, EGR3, ELF4, ERG, ETV3L, ETV7, FLI1, FOXA2, FOXF2, FOXJ2, FOXO1, FOXO3, FOXO4, FOXP3, GABPA, GATA6, GLIS2, HES4, HEYL, HINFP, HMBOX1, IKZF1, IRF2, IRF7, IRF8, KLF11, KLF12, KLF15, KLF16, KLF17, KLF2, KLF4, KLF7, KLF8, KLF9, LYL1, MAF, MAFB, MEF2A, MTF1, MYBL2, NFATC1, NFATC2, NFYA, NR2C2, NR2F1, NR3C2, NRF1, NRL, OSR1, PGR, PLAGL1, PLAGL2, PPARG, PRDM1, REST, RFX1, RFX3, SMAD4, SMAD9, SOX12, SOX13, SOX17, SOX18, SOX5, SOX7, SP4, SPI1, SPIB, STAT4, STAT5A, TAL1, TCF4, TEF, TFAP4, USF1, ZBED2, ZBTB7A, ZEB1, ZFX, ZHX3, ZNF148, ZNF219, ZNF281, ZNF410, ZNF414, ZNF511, ZNF580, ZNF683, ZNF691, ZNF740, ZNF76
Column: mmc9.xlsx-LUAD-TFregulator
Caption: TSPs for 25 TF regulatory networks and the median TSP (Figures 6A and 6B; **Table S8**)  Table S8. Active TF regulatory network from TCGA Pan-Cancer SYGNAL network, related to Figure 6

Genes (123): AEBP2, ARID5A, ASCL1, ATF1, BACH2, BCL6B, CDC5L, CREB1, E2F1, E2F2, E2F3, E2F5, E2F6, E2F7, E2F8, EGR2, EGR3, ELF4, ELK3, ELK4, ERG, ETV1, ETV2, ETV3, ETV4, ETV5, ETV7, FLI1, FOXA2, FOXF2, FOXJ2, FOXO1, FOXO3, FOXO4, FOXP3, GABPA, GATA6, GMEB1, GMEB2, HES4, HEYL, HINFP, HMBOX1, IKZF1, IRF2, IRF5, IRF6, IRF7, IRF8, KLF11, KLF12, KLF15, KLF16, KLF17, KLF2, KLF4, KLF7, KLF9, LYL1, MAF, MAFB, MEF2A, MEF2C, MTF1, MYBL2, NFATC1, NFATC2, NFATC3, NFYA, NR2C2, NR2F1, NR3C2, NRL, OSR1, OVOL2, PATZ1, PGR, PLAGL1, PRDM1, RARB, REST, RFX1, RFX3, RFX7, SMAD4, SMAD9, SOX12, SOX13, SOX17, SOX18, SOX5, SOX7, SP2, SP4, SPI1, STAT5A, TAL1, TCF4, TEAD3, TEF, TFAP2C, TFAP4, USF1, ZBED2, ZBTB14, ZBTB7A, ZEB1, ZFPM2, ZFX, ZHX3, ZNF143, ZNF148, ZNF219, ZNF281, ZNF333, ZNF410, ZNF414, ZNF511, ZNF516, ZNF580, ZNF691, ZNF740, ZNF76
Column: mmc9.xlsx-LUAD-TFtarget
Caption: TSPs for 25 TF regulatory networks and the median TSP (Figures 6A and 6B; **Table S8**)  Table S8. Active TF regulatory network from TCGA Pan-Cancer SYGNAL network, related to Figure 6

Genes (51): AEBP2, ALX3, ATF1, BCL6B, CREM, E2F1, E2F2, E2F5, E2F6, E2F7, E2F8, ERG, ESRRA, ETV1, ETV2, FLI1, FOXA2, FOXJ2, FOXO1, FOXP1, GABPA, GLIS2, GLIS3, HINFP, IRF4, IRF7, IRF8, KLF12, KLF16, KLF17, KLF2, KLF9, MAFG, MECP2, MTF1, NR2C2, NR2F6, NR3C2, NRF1, SMAD9, SP4, SPI1, STAT4, STAT5A, TBX5, ZEB1, ZNF281, ZNF410, ZNF511, ZNF516, ZNF740
Column: mmc9.xlsx-LUSC-TFregulator
Caption: TSPs for 25 TF regulatory networks and the median TSP (Figures 6A and 6B; **Table S8**)  Table S8. Active TF regulatory network from TCGA Pan-Cancer SYGNAL network, related to Figure 6

Genes (57): AEBP2, ATF1, BCL6B, CREM, E2F1, E2F2, E2F5, E2F7, E2F8, ELK3, ELK4, ERG, ESRRA, ETV1, ETV2, ETV3, ETV4, FLI1, FOXA2, FOXJ2, FOXO1, FOXP1, GABPA, GLI3, GLIS2, GLIS3, GMEB1, HINFP, IRF4, IRF7, IRF8, KLF1, KLF12, KLF16, KLF17, KLF2, KLF9, MECP2, MEF2C, NFKB2, NR2C2, NR2F6, NR3C2, PATZ1, SMAD9, SP2, SP4, SPI1, STAT4, STAT5A, TBX5, ZBTB7A, ZEB1, ZFPM2, ZNF410, ZNF414, ZNF511
Column: mmc9.xlsx-LUSC-TFtarget
Caption: TSPs for 25 TF regulatory networks and the median TSP (Figures 6A and 6B; **Table S8**)  Table S8. Active TF regulatory network from TCGA Pan-Cancer SYGNAL network, related to Figure 6

Genes (43): AEBP2, BCL6, BCL6B, E2F3, E2F7, EGR1, ELF4, ELK4, ETV3, ETV7, FLI1, FOXJ2, FOXO1, FOXO3, GLI2, IKZF1, IRF1, IRF2, IRF4, IRF7, KLF11, KLF16, KLF2, KLF8, NFE2, NR2C2, PLAGL2, POU2F2, RFX7, SMAD9, SOX6, SP4, STAT4, TBX21, TEAD4, YY1, YY2, ZFY, ZNF148, ZNF219, ZNF281, ZNF511, ZNF580
Column: mmc9.xlsx-MESO-TFregulator
Caption: TSPs for 25 TF regulatory networks and the median TSP (Figures 6A and 6B; **Table S8**)  Table S8. Active TF regulatory network from TCGA Pan-Cancer SYGNAL network, related to Figure 6

Genes (49): AEBP2, ATF6, BCL6, BCL6B, BMAL1, E2F3, E2F7, E2F8, EGR1, ELF4, ELK3, ELK4, ETV3, ETV7, FLI1, FOXJ2, FOXO1, FOXO3, GLI2, IKZF1, IRF1, IRF2, IRF4, IRF7, KLF11, KLF16, KLF2, KLF4, NFE2, NR2C2, PLAGL2, POU2F2, RFX7, SMAD9, SP4, STAT4, TBX21, TEAD4, YY1, ZBED3, ZBTB7C, ZFY, ZNF148, ZNF217, ZNF219, ZNF281, ZNF410, ZNF511, ZNF580
Column: mmc9.xlsx-MESO-TFtarget
Caption: TSPs for 25 TF regulatory networks and the median TSP (Figures 6A and 6B; **Table S8**)  Table S8. Active TF regulatory network from TCGA Pan-Cancer SYGNAL network, related to Figure 6

Genes (22): ATF7, BACH2, CREB1, E2F1, E2F7, ESRRA, ETS1, GLI2, IRF2, KLF11, KLF12, KLF7, KLF9, NR2C2, SMAD3, SMAD5, SP4, SPI1, STAT5B, ZNF281, ZNF511, ZNF516
Column: mmc9.xlsx-OV-TFregulator
Caption: TSPs for 25 TF regulatory networks and the median TSP (Figures 6A and 6B; **Table S8**)  Table S8. Active TF regulatory network from TCGA Pan-Cancer SYGNAL network, related to Figure 6

Genes (25): BACH2, CREB1, CREB3L2, E2F2, E2F3, E2F6, E2F8, ELK4, ESRRA, ETS1, ETV3, GLI2, IRF2, KLF11, KLF12, KLF4, KLF7, KLF9, NR2C2, OVOL2, SP4, SPI1, TFAP2C, ZNF281, ZNF516
Column: mmc9.xlsx-OV-TFtarget
Caption: TSPs for 25 TF regulatory networks and the median TSP (Figures 6A and 6B; **Table S8**)  Table S8. Active TF regulatory network from TCGA Pan-Cancer SYGNAL network, related to Figure 6

Genes (94): AEBP2, ASCL4, ATF1, BACH2, BCL6B, DEAF1, E2F1, E2F5, E2F7, EBF1, EGR3, ELF2, ELF4, ELK4, ERG, ESR1, ETV2, ETV3, ETV3L, ETV4, ETV7, FLI1, FOXO1, FOXP2, GABPA, GLI1, GLI2, GLI3, GLIS2, GLIS3, HES4, HLF, HNF4A, HOXB7, IRF4, IRF7, IRF8, KLF11, KLF12, KLF14, KLF15, KLF16, KLF17, KLF2, KLF4, KLF7, KLF8, MAF, MSX2, MTF1, NFATC2, NFE2, NFYB, NR2C2, NR2F6, NRL, OSR1, PATZ1, PLAGL1, PLAGL2, POU6F2, SMAD1, SMAD4, SMAD5, SMAD9, SNAPC4, SOX17, SOX5, SOX6, SP4, SP5, SPI1, STAT4, STAT5A, TAL1, TCF4, TEAD3, TFAP2A, TFEC, WT1, YY2, ZBTB14, ZBTB16, ZBTB7C, ZFX, ZKSCAN3, ZNF143, ZNF217, ZNF281, ZNF414, ZNF516, ZNF580, ZNF740, ZSCAN5A
Column: mmc9.xlsx-PAAD-TFregulator
Caption: TSPs for 25 TF regulatory networks and the median TSP (Figures 6A and 6B; **Table S8**)  Table S8. Active TF regulatory network from TCGA Pan-Cancer SYGNAL network, related to Figure 6

Genes (101): AEBP2, ATF1, BACH2, BCL6B, BHLHE22, DEAF1, E2F1, E2F2, E2F5, E2F7, EBF1, EGR3, ELF2, ELF4, ELK4, ERG, ESR1, ETV2, ETV3, ETV3L, ETV4, ETV7, FLI1, FOXO1, FOXP2, GABPA, GLI1, GLI2, GLI3, GLIS1, GLIS2, GLIS3, HES4, HLF, HNF4A, HOXB3, HOXB7, INSM1, IRF4, IRF7, IRF8, ISL1, KLF11, KLF12, KLF14, KLF15, KLF16, KLF17, KLF2, KLF4, KLF7, KLF8, MAF, MEF2C, MSX2, MTF1, NFATC2, NFE2, NFYB, NR2C2, NR2F6, NRL, OSR1, OVOL1, OVOL2, PATZ1, PLAGL1, PLAGL2, SMAD1, SMAD4, SMAD5, SMAD9, SNAPC4, SOX17, SOX5, SP2, SP4, SP5, SPI1, STAT4, STAT5A, TAL1, TCF4, TEAD2, TEAD3, TFAP2A, TFEC, WT1, ZBTB14, ZBTB16, ZBTB7C, ZFPM2, ZFX, ZKSCAN3, ZNF143, ZNF217, ZNF281, ZNF414, ZNF516, ZNF580, ZNF740
Column: mmc9.xlsx-PAAD-TFtarget
Caption: TSPs for 25 TF regulatory networks and the median TSP (Figures 6A and 6B; **Table S8**)  Table S8. Active TF regulatory network from TCGA Pan-Cancer SYGNAL network, related to Figure 6

Genes (53): ARID3A, CEBPB, CREB1, DEAF1, E2F3, E2F5, EGR4, ELK3, ERG, ETS1, ETV2, ETV3, ETV7, FEV, FOXJ2, FOXJ3, GLI3, GLIS2, HINFP, IRF3, IRF7, KLF10, KLF12, KLF16, KLF7, MZF1, NR1H3, PATZ1, PLAG1, PLAGL1, RARA, RFX1, SMAD9, SOX5, SP1, SP5, STAT4, STAT5A, TBX20, TCF3, TEAD4, TFEB, VEZF1, YY1, YY2, ZFX, ZNF148, ZNF414, ZNF511, ZNF516, ZNF536, ZNF580, ZNF8
Column: mmc9.xlsx-PCPG-TFregulator
Caption: TSPs for 25 TF regulatory networks and the median TSP (Figures 6A and 6B; **Table S8**)  Table S8. Active TF regulatory network from TCGA Pan-Cancer SYGNAL network, related to Figure 6

Genes (60): ARID3A, BMAL2, CEBPB, CREB1, DEAF1, E2F3, E2F8, ELF2, ELK3, ERG, ETS1, ETV2, ETV3, ETV7, FEV, FOXJ2, FOXJ3, GLI3, GLIS2, IRF3, IRF7, IRX4, KLF10, KLF12, KLF16, KLF7, MLX, MZF1, NR1H3, NR1I2, NR3C2, PATZ1, PLAG1, RARA, RFX1, SMAD9, SOX5, SP1, SP5, STAT4, STAT5A, TBX20, TCF3, TEAD2, TEAD4, TFEB, VEZF1, YY1, ZBTB7A, ZBTB7B, ZBTB7C, ZFPM2, ZFX, ZNF148, ZNF217, ZNF414, ZNF511, ZNF516, ZNF580, ZNF8
Column: mmc9.xlsx-PCPG-TFtarget
Caption: TSPs for 25 TF regulatory networks and the median TSP (Figures 6A and 6B; **Table S8**)  Table S8. Active TF regulatory network from TCGA Pan-Cancer SYGNAL network, related to Figure 6

Genes (176): AEBP2, ARID5A, ARNT, ARNT2, ATF1, ATF2, ATOH8, BACH2, BCL6, BCL6B, CDC5L, CEBPA, CREB1, DEAF1, DLX1, E2F1, E2F3, E2F5, E4F1, EGR2, EGR3, ELF1, ELF4, ELK3, ELK4, ERF, ESR1, ESR2, ESRRA, ESRRG, ETS1, ETV2, ETV3, ETV3L, ETV6, FEV, FOXC1, FOXD1, FOXD2, FOXD3, FOXF1, FOXF2, FOXL1, FOXO1, FOXO4, GABPA, GATA5, GLI1, GLI2, GLI3, GLI4, GLIS2, GLIS3, GMEB1, GRHL1, HES4, HINFP, HIVEP3, HLX, HMBOX1, HOXA13, HOXC5, HOXD13, HOXD9, HSF4, IKZF2, IKZF3, IKZF4, IKZF5, INSM1, IRF2, IRF3, IRF4, IRF6, IRF7, IRF8, IRF9, KLF10, KLF11, KLF12, KLF13, KLF15, KLF16, KLF17, KLF2, KLF4, KLF5, KLF7, KLF8, LEF1, LHX4, LYL1, MGA, MTF1, MZF1, NFATC4, NFE2L3, NFKB1, NFYA, NFYC, NPAS1, NR2C1, NR2C2, NR2F1, NR2F6, NR3C1, NRL, OSR1, PGR, PLAG1, PLAGL1, PLAGL2, POU2F2, PROX1, PRRX2, RARA, RARB, RARG, REST, RFX7, RREB1, RUNX2, SMAD1, SMAD3, SMAD9, SOX12, SOX13, SOX15, SOX17, SOX18, SOX5, SOX7, SP100, SP4, SP6, SP7, SPI1, STAT5A, TAL1, TBPL1, TBX1, TCF4, TCF7, TCF7L1, TCF7L2, TEAD1, TFAP2E, TFCP2, TP63, USF1, VAX2, YY2, ZBED4, ZBTB14, ZBTB37, ZBTB42, ZBTB7C, ZEB1, ZFAT, ZFX, ZFY, ZNF143, ZNF148, ZNF219, ZNF263, ZNF281, ZNF414, ZNF511, ZNF516, ZNF536, ZNF580, ZNF614, ZNF683, ZNF740, ZNF75D, ZNF76
Column: mmc9.xlsx-PRAD-TFregulator
Caption: TSPs for 25 TF regulatory networks and the median TSP (Figures 6A and 6B; **Table S8**)  Table S8. Active TF regulatory network from TCGA Pan-Cancer SYGNAL network, related to Figure 6

Genes (191): AEBP2, ARID5A, ARNT, ARNT2, ATF1, ATF2, ATF6, ATOH8, BACH2, BCL6, BCL6B, BHLHA15, BHLHE22, CDC5L, CEBPA, CREB1, DEAF1, DLX1, E2F1, E2F2, E2F3, E2F5, E4F1, EGR2, EGR3, ELF1, ELF4, ELK3, ELK4, ERF, ERG, ESR1, ESR2, ESRRA, ESRRG, ETS1, ETV2, ETV3, ETV3L, ETV6, FEV, FOXC1, FOXD1, FOXD2, FOXD3, FOXF1, FOXF2, FOXL1, FOXO1, FOXO4, GABPA, GATA5, GLI1, GLI2, GLI3, GLI4, GLIS1, GLIS2, GLIS3, GMEB1, GMEB2, GRHL1, HES4, HINFP, HIVEP3, HLX, HMBOX1, HOXA13, HOXC5, HOXD13, HOXD9, HSF4, IKZF2, IKZF3, IKZF4, IKZF5, INSM1, IRF2, IRF3, IRF4, IRF6, IRF7, IRF8, IRF9, KLF10, KLF11, KLF12, KLF13, KLF15, KLF16, KLF17, KLF2, KLF4, KLF5, KLF7, KLF8, LEF1, LHX4, LYL1, MEF2C, MGA, MITF, MTF1, MZF1, NFATC3, NFATC4, NFE2L3, NFKB1, NFYA, NFYC, NPAS1, NR2C1, NR2C2, NR2F1, NR2F6, NR3C1, NRL, OSR1, OVOL2, PGR, PLAG1, PLAGL1, PLAGL2, POU2F2, PROX1, PRRX2, RARA, RARB, RARG, REST, RFX5, RFX7, RREB1, RUNX2, SMAD1, SMAD3, SMAD9, SOX12, SOX13, SOX15, SOX17, SOX18, SOX5, SOX7, SP100, SP2, SP4, SP6, SP8, SPI1, STAT5A, TAL1, TBPL1, TBX1, TCF4, TCF7, TCF7L1, TCF7L2, TEAD1, TEAD2, TFAP2E, TFCP2, TP63, USF1, ZBED3, ZBED4, ZBTB14, ZBTB37, ZBTB42, ZBTB7C, ZEB1, ZFAT, ZFPM2, ZFX, ZFY, ZNF143, ZNF148, ZNF219, ZNF263, ZNF281, ZNF354C, ZNF414, ZNF511, ZNF516, ZNF536, ZNF580, ZNF614, ZNF683, ZNF740, ZNF75D, ZNF76
Column: mmc9.xlsx-PRAD-TFtarget
Caption: TSPs for 25 TF regulatory networks and the median TSP (Figures 6A and 6B; **Table S8**)  Table S8. Active TF regulatory network from TCGA Pan-Cancer SYGNAL network, related to Figure 6

Genes (86): AEBP2, ASCL2, ATF2, BCL6, BCL6B, E2F1, E2F2, E2F3, E2F5, E2F6, E2F7, E2F8, E4F1, EGR2, ELF2, ERF, ETS1, ETV2, ETV3, ETV3L, ETV4, ETV7, FLI1, FOXO1, GABPA, GLI1, GLI2, GLI3, GLIS1, GLIS2, GMEB2, HNF1A, HNF4G, IRF2, IRF4, IRF7, IRF9, KLF10, KLF11, KLF16, KLF17, KLF2, KLF4, KLF7, KLF8, KLF9, MTF1, NFYA, NR1H3, NR2C2, NRF1, NRL, OSR1, PATZ1, POU5F1B, PURA, RARB, REST, SMAD1, SMAD3, SMAD4, SOX5, SP4, SPDEF, SPI1, STAT2, STAT4, TBPL1, TEAD3, TEAD4, TFEB, ZBTB14, ZBTB47, ZBTB7C, ZFX, ZNF148, ZNF219, ZNF263, ZNF281, ZNF414, ZNF511, ZNF516, ZNF536, ZNF580, ZNF683, ZNF740
Column: mmc9.xlsx-READ-TFregulator
Caption: TSPs for 25 TF regulatory networks and the median TSP (Figures 6A and 6B; **Table S8**)  Table S8. Active TF regulatory network from TCGA Pan-Cancer SYGNAL network, related to Figure 6

Genes (90): AEBP2, ASCL2, ATF2, BCL6, BCL6B, E2F1, E2F2, E2F3, E2F8, E4F1, EGR2, ELF2, ERF, ETS1, ETV2, ETV3, ETV3L, ETV4, ETV7, FLI1, FOXA3, FOXO1, GABPA, GLI1, GLI2, GLI3, GLIS1, GLIS2, GMEB2, HES6, HNF1A, IRF2, IRF4, IRF7, IRF9, KLF1, KLF10, KLF11, KLF12, KLF16, KLF17, KLF2, KLF4, KLF7, KLF8, KLF9, MEF2C, MTF1, NFYA, NR1H3, NR2C2, NRF1, NRL, OSR1, OVOL1, OVOL2, PATZ1, PURA, RARB, REST, SMAD1, SMAD3, SMAD4, SOX5, SP2, SP4, SPDEF, SPI1, STAT2, STAT4, TBPL1, TEAD3, TEAD4, TFEB, ZBTB14, ZBTB47, ZBTB7C, ZFPM2, ZFX, ZNF148, ZNF219, ZNF281, ZNF410, ZNF414, ZNF511, ZNF516, ZNF536, ZNF580, ZNF683, ZNF740
Column: mmc9.xlsx-READ-TFtarget
Caption: TSPs for 25 TF regulatory networks and the median TSP (Figures 6A and 6B; **Table S8**)  Table S8. Active TF regulatory network from TCGA Pan-Cancer SYGNAL network, related to Figure 6

Genes (60): AEBP2, ATF2, ATF7, BATF, CLOCK, CREB1, CREM, DEAF1, E2F1, E2F4, E2F7, E2F8, ELF1, ELF2, ELF4, FLI1, FOXJ2, GABPA, HOXB7, IRF1, IRF2, IRF3, IRF5, IRF8, JDP2, KLF11, KLF12, KLF15, KLF16, KLF17, KLF7, KLF8, MGA, MTF1, MYBL1, MZF1, NR2C2, NR2F6, PATZ1, RFX7, SMAD9, SNAPC4, SP4, SP9, SPI1, STAT5A, TEAD3, YY1, YY2, ZBTB7B, ZFX, ZNF148, ZNF219, ZNF281, ZNF414, ZNF511, ZNF516, ZNF580, ZNF740, ZNF784
Column: mmc9.xlsx-SARC-TFregulator
Caption: TSPs for 25 TF regulatory networks and the median TSP (Figures 6A and 6B; **Table S8**)  Table S8. Active TF regulatory network from TCGA Pan-Cancer SYGNAL network, related to Figure 6

Genes (70): AEBP2, ATF2, ATF7, BATF, BCL6B, CLOCK, CREB1, CREB3L1, CREM, DEAF1, E2F1, E2F2, E2F3, E2F4, E2F7, E2F8, ELF2, ELK3, ELK4, ETV2, FLI1, FOXJ2, GABPA, HEY2, HOXB7, HOXC11, IRF1, IRF2, IRF3, IRF5, IRF6, IRF8, JDP2, KLF1, KLF11, KLF12, KLF16, KLF4, KLF7, KLF8, MGA, MTF1, MXD3, MZF1, NR2C2, NR2F6, NRF1, PATZ1, RFX5, RFX7, SP2, SP4, SP9, SPI1, STAT5A, TEAD3, TEAD4, YY1, ZBTB14, ZBTB7B, ZFX, ZNF148, ZNF219, ZNF281, ZNF414, ZNF511, ZNF516, ZNF580, ZNF740, ZNF784
Column: mmc9.xlsx-SARC-TFtarget
Caption: TSPs for 25 TF regulatory networks and the median TSP (Figures 6A and 6B; **Table S8**)  Table S8. Active TF regulatory network from TCGA Pan-Cancer SYGNAL network, related to Figure 6

Genes (69): AEBP2, ARID5A, ASCL2, CEBPB, CEBPG, CEBPZ, E2F1, E2F3, E2F5, E2F6, EGR2, ELF1, ELF2, ELK1, ELK3, ELK4, ETV1, ETV2, ETV3, FOXO1, GABPA, GLIS2, HOXB3, HOXC5, HOXC9, IRF3, IRF5, KLF11, KLF12, KLF16, KLF2, KLF3, KLF9, LYL1, MAFB, MTF1, NFE2L3, NFYB, NR2C1, NR2C2, PLAG1, PLAGL1, PLAGL2, SMAD1, SMAD4, SMAD5, SNAPC4, SOX18, SOX5, SOX6, SP4, SP6, SPI1, TEAD3, TEAD4, YY1, ZBTB14, ZBTB7B, ZFX, ZNF143, ZNF148, ZNF217, ZNF219, ZNF281, ZNF414, ZNF511, ZNF516, ZNF580, ZNF740
Column: mmc9.xlsx-SKCM-TFregulator
Caption: TSPs for 25 TF regulatory networks and the median TSP (Figures 6A and 6B; **Table S8**)  Table S8. Active TF regulatory network from TCGA Pan-Cancer SYGNAL network, related to Figure 6

Genes (71): AEBP2, ARID5A, ASCL2, BCL6B, CEBPB, CEBPG, CEBPZ, DEAF1, E2F1, E2F2, E2F3, E2F5, EGR2, ELF1, ELF2, ELK3, ELK4, ETV1, ETV2, ETV3, FOXO1, GABPA, GLI2, GLIS2, GMEB2, HOXB3, HOXC5, HOXC9, IRF3, IRF5, KLF11, KLF12, KLF16, KLF2, KLF3, KLF9, LYL1, MAFB, NFE2L3, NFYB, NR2C1, NR2C2, PLAG1, PLAGL1, PRDM4, SMAD1, SMAD4, SMAD5, SNAPC4, SOX18, SOX5, SP4, SP6, SPI1, TEAD3, TEAD4, YY1, ZBTB14, ZBTB7A, ZBTB7B, ZFX, ZNF143, ZNF148, ZNF217, ZNF219, ZNF281, ZNF414, ZNF511, ZNF516, ZNF580, ZNF740
Column: mmc9.xlsx-SKCM-TFtarget
Caption: TSPs for 25 TF regulatory networks and the median TSP (Figures 6A and 6B; **Table S8**)  Table S8. Active TF regulatory network from TCGA Pan-Cancer SYGNAL network, related to Figure 6

Genes (98): AR, ARID5A, ATF5, BCL6, BCL6B, CREB1, CREM, E2F1, E2F3, E2F5, E2F6, E2F7, E2F8, EGR3, ELF2, ELK3, ELK4, ERG, ETV7, FLI1, FOXJ2, FOXO4, FOXP2, GABPA, GLI1, GLI2, GLI3, GLIS1, GLIS2, HES4, HES6, HEYL, HLF, HOXA4, IKZF4, IRF2, IRF3, IRF4, IRF6, IRF8, KLF11, KLF12, KLF15, KLF16, KLF17, KLF2, KLF7, KLF8, KLF9, LHX6, LYL1, MAF, MAFB, MECP2, MEF2A, MTF1, NFIA, NFYB, NR2C2, NR2F1, NR2F6, NR3C1, NR3C2, PATZ1, PGR, PKNOX1, PKNOX2, PLAGL2, POU2F2, PRDM1, RARB, SATB1, SMAD4, SMAD9, SOX5, SOX7, SP4, SPI1, SPIC, STAT4, STAT5A, TCF4, TEAD1, TEAD3, YY2, ZBTB14, ZBTB32, ZFX, ZHX3, ZNF148, ZNF219, ZNF281, ZNF414, ZNF511, ZNF516, ZNF580, ZNF683, ZNF740
Column: mmc9.xlsx-STAD-TFregulator
Caption: TSPs for 25 TF regulatory networks and the median TSP (Figures 6A and 6B; **Table S8**)  Table S8. Active TF regulatory network from TCGA Pan-Cancer SYGNAL network, related to Figure 6

Genes (110): AR, ARID5A, ATF5, BCL6, BCL6B, CREB1, CREM, E2F1, E2F2, E2F3, E2F5, E2F7, E2F8, E4F1, EGR3, ELF2, ELK3, ELK4, ERF, ERG, ETV2, ETV3, ETV4, ETV7, FLI1, FOXJ2, FOXO4, FOXP2, GABPA, GLI1, GLI2, GLI3, GLIS1, GLIS2, HES4, HES6, HEYL, HINFP, HLF, HOXA4, IKZF4, IRF2, IRF3, IRF4, IRF5, IRF6, IRF8, KLF11, KLF12, KLF15, KLF16, KLF17, KLF2, KLF7, KLF8, KLF9, LHX6, LYL1, MAF, MAFB, MECP2, MEF2A, MEF2C, NFIA, NFIC, NFYB, NR2C1, NR2C2, NR2F1, NR2F6, NR3C1, NR3C2, NRL, PATZ1, PGR, PKNOX1, PKNOX2, POU2F2, PRDM1, RARB, SATB1, SMAD4, SMAD9, SOX5, SOX7, SP2, SP4, SPI1, STAT4, STAT5A, TCF4, TEAD1, TEAD3, USF1, ZBTB14, ZBTB32, ZBTB7C, ZFPM2, ZFX, ZHX3, ZNF148, ZNF219, ZNF281, ZNF333, ZNF354C, ZNF414, ZNF511, ZNF516, ZNF580, ZNF683
Column: mmc9.xlsx-STAD-TFtarget
Caption: TSPs for 25 TF regulatory networks and the median TSP (Figures 6A and 6B; **Table S8**)  Table S8. Active TF regulatory network from TCGA Pan-Cancer SYGNAL network, related to Figure 6

Genes (69): AEBP2, AHR, AR, ASCL2, ATF1, BATF3, BCL6, DBP, E2F1, E2F3, E2F4, EHF, ELF3, ELF4, ELK1, ELK3, ESRRA, ETV2, ETV3L, ETV4, ETV6, FOXA2, FOXJ2, FOXK1, GABPA, GLI3, GMEB1, GMEB2, IRF5, IRF6, IRF7, IRF9, KLF12, KLF15, KLF16, KLF2, KLF8, MXD1, NFE2L3, NFYA, NFYB, NR1I3, NRL, PLAGL2, RARA, REL, SMAD1, SMAD9, SOX6, SOX8, SPI1, STAT4, STAT5A, TBPL1, TCF3, TEAD3, TEAD4, TFAP2C, TFAP2E, TFCP2L1, TFEB, YY2, ZNF217, ZNF414, ZNF511, ZNF516, ZNF536, ZNF580, ZNF76
Column: mmc9.xlsx-THCA-TFregulator
Caption: TSPs for 25 TF regulatory networks and the median TSP (Figures 6A and 6B; **Table S8**)  Table S8. Active TF regulatory network from TCGA Pan-Cancer SYGNAL network, related to Figure 6

Genes (73): AEBP2, AHR, AR, ASCL2, ATF1, BATF3, BCL6, CUX2, DBP, E2F1, E2F3, E2F4, EHF, ELF3, ELF4, ELK1, ELK3, ERG, ESRRA, ETV2, ETV3L, ETV4, ETV6, FOXA2, FOXJ2, FOXK1, GABPA, GLI3, GMEB1, GMEB2, HINFP, HOXB2, IRF5, IRF6, IRF7, IRF9, KLF12, KLF15, KLF16, KLF2, KLF8, MITF, MXD1, NFE2L3, NFYA, NFYB, NRL, PLAGL2, RARA, REL, SMAD1, SMAD9, SPI1, STAT4, STAT5A, TBPL1, TCF3, TEAD2, TEAD3, TEAD4, TFAP2C, TFAP2E, TFCP2L1, TFEB, YY2, ZBTB7A, ZNF217, ZNF414, ZNF511, ZNF516, ZNF536, ZNF580, ZNF76
Column: mmc9.xlsx-THCA-TFtarget
Caption: TSPs for 25 TF regulatory networks and the median TSP (Figures 6A and 6B; **Table S8**)  Table S8. Active TF regulatory network from TCGA Pan-Cancer SYGNAL network, related to Figure 6

Genes (111): AEBP2, AR, ARID5B, ATF1, BACH1, BCL6, BCL6B, CDC5L, CREB1, CREB3L2, DEAF1, E2F1, E2F3, E2F5, E2F7, E2F8, EGR2, EHF, ELF1, ELF2, ELK3, ERG, ESRRA, ETV2, ETV3, ETV3L, ETV7, FOXJ2, FOXJ3, FOXO3, FOXO4, GABPA, GLI2, GLI3, GLIS2, GMEB1, IRF1, IRF2, IRF7, IRF8, KLF1, KLF10, KLF11, KLF12, KLF13, KLF15, KLF16, KLF17, KLF2, KLF3, KLF4, KLF6, KLF7, KLF8, KLF9, MEF2A, MEF2D, MTERF1, MTF1, MZF1, NFATC4, NFKB2, NFYA, NFYB, NR2C2, NR2F1, NR2F2, NR3C1, NR3C2, NRF1, PBX4, PGR, PPARA, REST, RFX2, RFX3, RFX7, RREB1, SMAD1, SMAD3, SMAD5, SMAD9, SP4, SP5, SP6, SPDEF, SPI1, STAT4, STAT5A, STAT5B, TEAD1, TEAD3, TEAD4, TFAP2E, TFCP2, WT1, YY2, ZBTB14, ZBTB4, ZBTB47, ZFX, ZNF148, ZNF217, ZNF219, ZNF263, ZNF281, ZNF410, ZNF511, ZNF580, ZNF683, ZNF740
Column: mmc9.xlsx-UCEC-TFregulator
Caption: TSPs for 25 TF regulatory networks and the median TSP (Figures 6A and 6B; **Table S8**)  Table S8. Active TF regulatory network from TCGA Pan-Cancer SYGNAL network, related to Figure 6

Genes (121): AEBP2, AR, ARID5B, ATF1, ATF6, BACH1, BCL6, BCL6B, CDC5L, CREB1, CREB3L2, DEAF1, E2F1, E2F2, E2F3, E2F5, E2F7, E2F8, EGR2, EGR3, EHF, ELF1, ELF2, ELK3, ELK4, ERG, ESRRA, ETV2, ETV3, ETV3L, ETV7, FOXJ2, FOXJ3, FOXO3, FOXO4, GABPA, GLI1, GLI2, GLI3, GLIS2, GMEB1, IRF1, IRF2, IRF5, IRF7, IRF8, KLF1, KLF10, KLF11, KLF12, KLF13, KLF15, KLF16, KLF17, KLF2, KLF3, KLF4, KLF6, KLF7, KLF8, KLF9, MEF2A, MEF2C, MEF2D, MTERF1, MTF1, MZF1, NFATC4, NFE2, NFKB2, NFYA, NFYB, NR2C2, NR2F1, NR2F2, NR3C1, NR3C2, NRF1, OVOL2, PBX4, PGR, PPARA, REST, RFX2, RFX3, RFX7, RREB1, SMAD1, SMAD3, SMAD5, SMAD9, SP2, SP4, SP5, SP6, SPDEF, SPI1, STAT4, STAT5A, STAT5B, TCF12, TEAD1, TEAD3, TEAD4, TFCP2, WT1, ZBTB14, ZBTB4, ZBTB47, ZBTB7A, ZFPM2, ZFX, ZNF148, ZNF217, ZNF219, ZNF281, ZNF410, ZNF511, ZNF580, ZNF649, ZNF683
Column: mmc9.xlsx-UCEC-TFtarget
Caption: TSPs for 25 TF regulatory networks and the median TSP (Figures 6A and 6B; **Table S8**)  Table S8. Active TF regulatory network from TCGA Pan-Cancer SYGNAL network, related to Figure 6

Genes (103): AEBP2, ARID3A, ATF2, ATF3, ATF7, BBX, BCL6B, CEBPD, CEBPG, CLOCK, CREB1, CREB3, CREB3L4, CREM, DBP, DDIT3, DLX4, E2F1, E2F2, E2F3, E2F5, E2F8, ELF1, ELF2, ELF4, ELK1, ELK3, ETV1, ETV2, FLI1, FOXD2, FOXP1, GLI2, GLIS2, GLIS3, GMEB1, GMEB2, HIC1, HIF1A, HINFP, HIVEP2, HOMEZ, IKZF2, IKZF5, IRF3, IRF5, IRF9, KLF10, KLF11, KLF15, KLF16, KLF17, KLF2, KLF3, KLF4, KLF5, KLF7, KLF8, KLF9, LYL1, MAF, MEF2A, MTF1, MXD1, MYCL, NANOG, NFATC1, NFATC4, NFYB, NR2F2, NR2F6, PLAGL2, RARG, RFX3, RFX7, SMAD1, SMAD9, SOX5, SP100, SP4, SP6, SPI1, STAT4, TBPL1, TCF4, TEAD3, TEAD4, TFEC, USF1, YY2, ZBTB7A, ZBTB7B, ZEB1, ZFAT, ZHX1, ZNF148, ZNF219, ZNF281, ZNF414, ZNF511, ZNF580, ZNF740, ZNF784
Column: mmc9.xlsx-UVM-TFregulator
Caption: TSPs for 25 TF regulatory networks and the median TSP (Figures 6A and 6B; **Table S8**)  Table S8. Active TF regulatory network from TCGA Pan-Cancer SYGNAL network, related to Figure 6

Genes (111): AEBP2, ARID3A, ATF2, ATF3, ATF7, BBX, BCL6B, BMAL1, CEBPD, CEBPG, CLOCK, CREB1, CREB3, CREB3L4, CREM, DBP, DDIT3, DLX4, E2F1, E2F2, E2F3, E2F5, E2F8, E4F1, ELF1, ELF2, ELF4, ELK1, ELK3, ETV1, ETV2, FLI1, FOXD2, FOXP1, GLI2, GLIS2, GLIS3, GMEB1, GMEB2, HIC1, HIF1A, HINFP, HIVEP2, HOMEZ, IKZF2, IKZF5, IRF3, IRF5, IRF9, KLF10, KLF11, KLF15, KLF16, KLF17, KLF2, KLF3, KLF4, KLF5, KLF7, KLF8, KLF9, LYL1, MAF, MEF2A, MTF1, MXD1, MYCL, NANOG, NFATC1, NFATC4, NFYB, NR2F2, NR2F6, OVOL1, PLAGL2, RARG, RFX3, RFX7, SMAD1, SMAD9, SOX5, SP100, SP4, SP6, SPI1, STAT4, TBPL1, TCF12, TCF4, TEAD2, TEAD3, TEAD4, TFEC, USF1, YY2, ZBTB7A, ZBTB7B, ZBTB7C, ZEB1, ZFAT, ZFPM2, ZHX1, ZNF148, ZNF217, ZNF219, ZNF281, ZNF414, ZNF511, ZNF580, ZNF740, ZNF784
Column: mmc9.xlsx-UVM-TFtarget
Caption: TSPs for 25 TF regulatory networks and the median TSP (Figures 6A and 6B; **Table S8**)  Table S8. Active TF regulatory network from TCGA Pan-Cancer SYGNAL network, related to Figure 6

Genes (298): ABL1, ACVR1, ACVR1B, ACVR2A, AJUBA, AKT1, ALB, ALK, AMER1, APC, APOB, AR, ARAF, ARHGAP35, ARID1A, ARID2, ARID5B, ASXL1, ASXL2, ATF7IP, ATM, ATR, ATRX, ATXN3, AXIN1, AXIN2, B2M, BAP1, BCL2, BCL2L11, BCOR, BRAF, BRCA1, BRCA2, BRD7, BTG2, CACNA1A, CARD11, CASP8, CBFB, CCND1, CD70, CD79B, CDH1, CDK12, CDK4, CDKN1A, CDKN1B, CDKN2A, CDKN2C, CEBPA, CHD3, CHD4, CHD8, CHEK2, CIC, CNBD1, CNOT9, COL5A1, CREB3L3, CREBBP, CSDE1, CTCF, CTNNB1, CTNND1, CUL1, CUL3, CYLD, CYSLTR2, DACH1, DAZAP1, DDX3X, DHX9, DIAPH2, DICER1, DMD, DNMT3A, EEF1A1, EEF2, EGFR, EGR3, EIF1AX, ELF3, ELOC, EP300, EPAS1, EPHA2, EPHA3, ERBB2, ERBB3, ERBB4, ERCC2, ESR1, EZH2, FAT1, FBXW7, FGFR1, FGFR2, FGFR3, FLNA, FLT3, FOXA1, FOXA2, FOXQ1, FUBP1, GABRA6, GATA3, GNA11, GNA13, GNAQ, GNAS, GPS2, GRIN2D, GTF2I, H1-2, H1-4, H3-3A, H3-5, HGF, HLA-A, HLA-B, HRAS, HUWE1, IDH1, IDH2, IL6ST, IL7R, INPPL1, IRF2, IRF6, JAK1, JAK2, JAK3, KANSL1, KDM5C, KDM6A, KEAP1, KEL, KIF1A, KIT, KLF5, KMT2A, KMT2B, KMT2C, KMT2D, KRAS, KRT222, LATS1, LATS2, LEMD2, LZTR1, MACF1, MAP2K1, MAP2K4, MAP3K1, MAP3K4, MAPK1, MAX, MECOM, MED12, MEN1, MET, MGA, MGMT, MLH1, MSH2, MSH3, MSH6, MTOR, MUC6, MYC, MYCN, MYD88, MYH9, NCOR1, NF1, NF2, NFE2L2, NIPBL, NOTCH1, NOTCH2, NPM1, NRAS, NSD1, NSD2, NUP133, NUP93, PAX5, PBRM1, PCBP1, PDGFRA, PDS5B, PGR, PHF6, PIK3CA, PIK3CB, PIK3CG, PIK3R1, PIK3R2, PIM1, PLCB4, PLCG1, PLXNB2, PMS1, PMS2, POLE, POLQ, POLRMT, PPM1D, PPP2R1A, PPP6C, PRKAR1A, PSIP1, PTCH1, PTEN, PTMA, PTPDC1, PTPN11, PTPRC, PTPRD, RAC1, RAD21, RAF1, RARA, RASA1, RB1, RBM10, RET, RFC1, RHEB, RHOA, RHOB, RIT1, RNF111, RNF43, RPL22, RPL5, RPS6KA3, RRAS2, RUNX1, RXRA, SCAF4, SETBP1, SETD2, SF1, SF3B1, SIN3A, SMAD2, SMAD4, SMARCA1, SMARCA4, SMARCB1, SMC1A, SMC3, SOS1, SOX17, SOX9, SPOP, SPTA1, SPTAN1, SRSF2, STAG2, STK11, TAF1, TBL1XR1, TBX3, TCF12, TCF7L2, TENT5D, TET2, TGFBR2, TGIF1, THRAP3, TLR4, TMSB4X, TNFAIP3, TP53, TRAF3, TSC1, TSC2, TXNIP, U2AF1, UNCX, USP9X, VHL, WT1, XPO1, ZBTB20, ZBTB7B, ZC3H12A, ZCCHC12, ZFHX3, ZFP36L1, ZFP36L2, ZMYM2, ZMYM3, ZNF133, ZNF750
Column: mmc3.xlsx-TCGA_Consensus-Supplementary_Table_2_Gold_standard_cancer-specific_gene_role_validation_datasets_TCGA_Consensus
Caption: gold standard datasets (including overlap with gene roles and tumor-specific gene roles; Figure 2C; **Tables S2**)  Table S2. Gold standard datasets, related to Figure 2

Paper: PMC10162952 (part 3 of 4)
